Paper: PMC5400617
Gene lists read by software from the paper's tables and supplementary files (Rummagene). Names were converted to human gene symbols, whatever the organism studied; row order is not kept.

Column: oncotarget-08-21710-s003.xls-Human_Immunology_Panel-Unnamed_0
Caption: Gene Expression profiling for 519 kinase genes and 8 housekeeping genes (**Supplementary Table 2**)
Genes (532): AAK1, ABL1, ABL2, ACVR1, ACVR1B, ACVR1C, ACVR2A, ACVR2B, ACVRL1, ADCK1, ADCK2, ADCK5, AKT1, AKT2, AKT3, ALK, ALPK1, ALPK2, ALPK3, AMHR2, ANKK1, ARAF, ATM, ATR, AURKA, AURKB, AURKC, AXL, BCKDK, BCR, BLK, BMP2K, BMPR1A, BMPR1B, BMPR2, BMX, BRAF, BRD2, BRD3, BRD4, BRDT, BRSK1, BRSK2, BTK, BUB1, BUB1B, CAMK1, CAMK1D, CAMK1G, CAMK2A, CAMK2B, CAMK2D, CAMK2G, CAMK4, CAMKK1, CAMKK2, CAMKV, CASK, CCL2, CDC42BPA, CDC42BPB, CDC42BPG, CDC7, CDK1, CDK10, CDK11A, CDK12, CDK13, CDK14, CDK15, CDK16, CDK17, CDK18, CDK19, CDK2, CDK20, CDK3, CDK4, CDK5, CDK6, CDK7, CDK8, CDK9, CDKL1, CDKL2, CDKL3, CDKL4, CDKL5, CERT1, CHEK1, CHEK2, CHUK, CILK1, CIT, CLK1, CLK2, CLK3, CLK4, CLTC, COQ8A, COQ8B, CPNE3, CSF1R, CSK, CSNK1A1, CSNK1A1L, CSNK1D, CSNK1E, CSNK1G1, CSNK1G2, CSNK1G3, CSNK2A1, CSNK2A2, DAPK1, DAPK2, DAPK3, DCLK1, DCLK2, DCLK3, DDR1, DDR2, DMPK, DSTYK, DYRK1A, DYRK1B, DYRK2, DYRK3, DYRK4, EEF2K, EGFR, EIF2AK1, EIF2AK2, EIF2AK3, EIF2AK4, EPHA1, EPHA10, EPHA2, EPHA3, EPHA4, EPHA5, EPHA6, EPHA7, EPHA8, EPHB1, EPHB2, EPHB3, EPHB4, EPHB6, ERBB2, ERBB3, ERBB4, ERN1, ERN2, FASTK, FASTKD1, FASTKD2, FASTKD3, FASTKD4, FASTKD5, FER, FES, FGFR1, FGFR2, FGFR3, FGFR4, FGFRL1, FGR, FLT1, FLT3, FLT4, FRK, FYN, G6PD, GAK, GAPDH, GRK1, GRK2, GRK3, GRK4, GRK5, GRK6, GRK7, GSK3A, GSK3B, GUCY2C, GUCY2D, GUCY2F, GUSB, HASPIN, HCK, HIPK1, HIPK2, HIPK3, HIPK4, HPRT1, HSPB8, HUNK, HUS1, IGF1R, IKBKB, IKBKE, ILK, INSR, INSRR, IRAK1, IRAK2, IRAK3, IRAK4, ITK, JAK1, JAK2, JAK3, KALRN, KDR, KIT, KSR1, KSR2, LATS1, LATS2, LCK, LIMK1, LIMK2, LMTK1, LMTK2, LMTK3, LRRK1, LRRK2, LTK, LYN, MAK, MAP2K1, MAP2K2, MAP2K3, MAP2K4, MAP2K5, MAP2K6, MAP2K7, MAP3K1, MAP3K10, MAP3K11, MAP3K12, MAP3K13, MAP3K14, MAP3K15, MAP3K19, MAP3K2, MAP3K20, MAP3K3, MAP3K4, MAP3K5, MAP3K6, MAP3K7, MAP3K7CL, MAP3K8, MAP3K9, MAP4K1, MAP4K2, MAP4K3, MAP4K4, MAP4K5, MAPK1, MAPK10, MAPK11, MAPK12, MAPK13, MAPK14, MAPK15, MAPK3, MAPK4, MAPK6, MAPK7, MAPK8, MAPK9, MAPKAPK2, MAPKAPK3, MAPKAPK5, MARK1, MARK2, MARK3, MARK4, MAST1, MAST2, MAST3, MAST4, MASTL, MATK, MELK, MERTK, MET, MINK1, MKNK1, MKNK2, MLKL, MOS, MST1R, MTOR, MUSK, MYLK, MYLK2, MYLK3, MYLK4, MYO3A, MYO3B, NEK1, NEK10, NEK11, NEK2, NEK3, NEK4, NEK5, NEK6, NEK7, NEK8, NEK9, NIM1K, NLK, NPR1, NPR2, NRBP1, NRBP2, NRK, NTRK1, NTRK2, NTRK3, NUAK1, NUAK2, OBSCN, OXSR1, PAK1, PAK2, PAK3, PAK4, PAK5, PAK6, PAN3, PASK, PBK, PDGFRA, PDGFRB, PDIK1L, PDK1, PDK2, PDK3, PDK4, PDPK1, PEAK1, PGK1, PHKG1, PHKG2, PIK3R4, PIM1, PIM2, PIM3, PINK1, PKDCC, PKMYT1, PKN1, PKN2, PKN3, PLK1, PLK2, PLK3, PLK4, PNCK, POMK, PRAG1, PRKAA1, PRKAA2, PRKACA, PRKACB, PRKACG, PRKCA, PRKCB, PRKCD, PRKCE, PRKCG, PRKCH, PRKCI, PRKCQ, PRKCZ, PRKD1, PRKD2, PRKD3, PRKDC, PRKG1, PRKG2, PRKX, PRP4K, PSKH1, PSKH2, PTK2, PTK2B, PTK6, PTK7, PXK, RAF1, RET, RIOK1, RIOK2, RIOK3, RIPK1, RIPK2, RIPK3, RIPK4, RNASEL, ROCK1, ROCK2, ROR1, ROR2, ROS1, RPS6KA1, RPS6KA2, RPS6KA3, RPS6KA4, RPS6KA5, RPS6KA6, RPS6KB1, RPS6KB2, RPS6KC1, RPS6KL1, RSKR, RYK, SBK1, SBK2, SBK3, SCYL1, SCYL2, SCYL3, SDHA, SGK1, SGK2, SGK3, SIK1, SIK2, SIK3, SLK, SMG1, SNRK, SPEG, SRC, SRMS, SRPK1, SRPK2, SRPK3, STK10, STK11, STK16, STK17A, STK17B, STK24, STK25, STK26, STK3, STK31, STK32A, STK32B, STK32C, STK33, STK35, STK36, STK38, STK38L, STK39, STK4, STK40, STKLD1, STRADA, STRADB, STYK1, SYK, TAF1, TAF1L, TAOK1, TAOK2, TAOK3, TBCK, TBK1, TEC, TEK, TESK1, TESK2, TEX14, TGFBR1, TGFBR2, TIE1, TLK1, TLK2, TNIK, TNK1, TNK2, TNNI3K, TP53RK, TRIB1, TRIB2, TRIB3, TRIM24, TRIM28, TRIM33, TRIO, TRPM6, TRPM7, TRRAP, TSSK1B, TSSK2, TSSK3, TSSK4, TSSK6, TTBK1, TTBK2, TTK, TTN, TUBB, TXK, TYK2, TYRO3, UHMK1, ULK1, ULK2, ULK3, ULK4, VRK1, VRK2, VRK3, WEE1, WEE2, WHR1, WNK1, WNK2, WNK3, WNK4, YES1, ZAP70

Column: oncotarget-08-21710-s005.xlsx-Raw-Gene_Name; oncotarget-08-21710-s005.xlsx-Normalized-Gene_Name; oncotarget-08-21710-s005.xlsx-fold_change-Fold_change_calculated_as_pooled_normal_each_tumor_Negative_-_indicates_decrease_in_tumor_compared_to_normal_positive_indicates_increase_in_tumor
Caption: normal samples were: PLK1, CDK6, GSG2, BUB1, BUB1B, CASK, LIMK1, AURKB, CHEK1 and PBK (**Supplementary Table 4**)
Genes (776): ABL1, ACAD9, ACVR1B, ACVR1C, ACVR2A, AFDN, AGK, AKT1, AKT2, AKT3, ALK, ALKBH2, ALKBH3, AMER1, AMH, AMMECR1L, ANGPT1, APC, APH1B, AR, ARID1A, ARID1B, ARID2, ARMH3, ARNT2, ASXL1, ATM, ATR, ATRX, AXIN1, AXIN2, B2M, BAD, BAIAP3, BAMBI, BAP1, BAX, BCL2, BCL2A1, BCL2L1, BCOR, BDNF, BID, BIRC3, BIRC7, BMP2, BMP4, BMP5, BMP6, BMP7, BMP8A, BMPR1B, BNIP3, BRAF, BRCA1, BRCA2, BRIP1, CACNA1C, CACNA1D, CACNA1E, CACNA1G, CACNA1H, CACNA2D1, CACNA2D2, CACNA2D3, CACNA2D4, CACNB2, CACNB3, CACNB4, CACNG1, CACNG4, CACNG6, CALML3, CALML5, CALML6, CAMK2B, CAPN2, CARD11, CASP10, CASP12, CASP3, CASP7, CASP8, CASP9, CBL, CBLC, CC2D1B, CCNA1, CCNA2, CCNB1, CCNB3, CCND1, CCND2, CCND3, CCNE1, CCNE2, CCNO, CCR7, CD14, CD19, CD40, CDC14A, CDC14B, CDC25A, CDC25B, CDC25C, CDC6, CDC7, CDH1, CDK2, CDK4, CDK6, CDKN1A, CDKN1B, CDKN1C, CDKN2A, CDKN2B, CDKN2C, CDKN2D, CEBPA, CEBPE, CHAD, CHEK1, CHEK2, CHUK, CIC, CLCF1, CNOT10, CNOT4, CNTFR, COG7, COL11A1, COL11A2, COL1A1, COL1A2, COL24A1, COL27A1, COL2A1, COL3A1, COL4A3, COL4A4, COL4A5, COL4A6, COL5A1, COL5A2, COL6A6, COMP, CREB3L1, CREB3L3, CREB3L4, CREB5, CREBBP, CRLF2, CSF1R, CSF2, CSF3, CSF3R, CTNNB1, CUL1, CXCL8, CXXC4, CYLD, DAXX, DDB2, DDIT3, DDIT4, DDX50, DHX16, DKK1, DKK2, DKK4, DLL1, DLL3, DLL4, DNAJC14, DNMT1, DNMT3A, DTX1, DTX3, DTX4, DUSP10, DUSP2, DUSP4, DUSP5, DUSP6, DUSP8, E2F1, E2F5, EDC3, EFNA1, EFNA2, EFNA3, EFNA5, EGF, EGFR, EIF2B4, EIF4EBP1, ENDOG, EP300, EPHA2, EPO, EPOR, ERBB2, ERCC2, ERCC3, ERCC6, ETS2, ETV1, ETV4, ETV7, EYA1, EZH2, FAAP24, FANCA, FANCB, FANCC, FANCE, FANCF, FANCG, FANCL, FAS, FASLG, FBXW7, FCF1, FEN1, FGF1, FGF10, FGF11, FGF12, FGF13, FGF14, FGF16, FGF17, FGF18, FGF19, FGF2, FGF20, FGF21, FGF22, FGF23, FGF3, FGF4, FGF5, FGF6, FGF7, FGF8, FGF9, FGFR1, FGFR2, FGFR3, FGFR4, FLNA, FLNC, FLT1, FLT3, FN1, FOS, FOSL1, FOXL2, FOXO4, FST, FUBP1, FUT8, FZD10, FZD2, FZD3, FZD7, FZD8, FZD9, GADD45A, GADD45B, GADD45G, GAS1, GATA1, GATA2, GATA3, GDF6, GHR, GLI1, GLI3, GNA11, GNAQ, GNAS, GNG12, GNG4, GNG7, GNGT1, GPATCH3, GPC4, GRB2, GRIA3, GRIN1, GRIN2A, GRIN2B, GSK3B, GTF2H3, GZMB, H2AX, H3-3A, H3-5, H3C10, H3C2, H3C8, HDAC1, HDAC10, HDAC11, HDAC2, HDAC3, HDAC4, HDAC5, HDAC6, HELLS, HES1, HES5, HGF, HHEX, HHIP, HMGA1, HMGA2, HNF1A, HOXA10, HOXA11, HOXA9, HPGD, HRAS, HSP90B1, HSPA1A, HSPA2, HSPA6, HSPB1, IBSP, ID1, ID2, ID4, IDH1, IDH2, IFNA17, IFNA2, IFNA7, IFNG, IGF1, IGF1R, IGFBP3, IKBKB, IKBKG, IL10, IL11, IL11RA, IL12A, IL12B, IL12RB2, IL13, IL13RA2, IL15, IL19, IL1A, IL1B, IL1R1, IL1R2, IL1RAP, IL20RA, IL20RB, IL22RA1, IL22RA2, IL23A, IL23R, IL24, IL2RA, IL2RB, IL3, IL3RA, IL5RA, IL6, IL6R, IL7, IL7R, INHBA, INHBB, IRAK2, IRAK3, IRS1, ITGA2, ITGA3, ITGA6, ITGA7, ITGA8, ITGA9, ITGB3, ITGB4, ITGB6, ITGB7, ITGB8, JAG1, JAG2, JAK1, JAK2, JAK3, JUN, KAT2B, KDM5C, KDM6A, KIT, KITLG, KLF4, KMT2C, KMT2D, KRAS, LAMA1, LAMA3, LAMA5, LAMB3, LAMB4, LAMC2, LAMC3, LAT, LEF1, LEFTY1, LEFTY2, LEP, LEPR, LFNG, LIF, LIFR, LIG4, LRP2, LTBP1, MAD2L2, MAML2, MAP2K1, MAP2K2, MAP2K4, MAP2K6, MAP3K1, MAP3K12, MAP3K13, MAP3K14, MAP3K20, MAP3K5, MAP3K8, MAPK1, MAPK10, MAPK12, MAPK3, MAPK8, MAPK8IP1, MAPK8IP2, MAPK9, MAPT, MCM2, MCM4, MCM5, MCM7, MDC1, MDM2, MECOM, MED12, MEN1, MET, MFNG, MGMT, MLF1, MLH1, MLLT3, MMP3, MMP7, MMP9, MNAT1, MPL, MPO, MRM2, MRPS5, MSH2, MSH6, MTMR14, MTOR, MUTYH, MYB, MYC, MYCN, MYD88, NASP, NBN, NCOR1, NF1, NF2, NFATC1, NFE2L2, NFKB1, NFKBIA, NFKBIZ, NGF, NGFR, NKD1, NODAL, NOG, NOL7, NOS3, NOTCH1, NOTCH2, NOTCH3, NPM1, NPM2, NR4A1, NR4A3, NRAS, NSD1, NSD2, NSD3, NTF3, NTHL1, NTRK1, NTRK2, NUBP1, NUMBL, NUPR1, OSM, PAK3, PAK5, PAX3, PAX5, PAX8, PBRM1, PBX1, PBX3, PCK1, PCNA, PDGFA, PDGFB, PDGFC, PDGFD, PDGFRA, PDGFRB, PDK4, PGF, PHF6, PIAS1, PIK3CA, PIK3CB, PIK3CD, PIK3CG, PIK3R1, PIK3R2, PIK3R3, PIK3R4, PIK3R5, PIM1, PITX2, PKMYT1, PLA1A, PLA2G10, PLA2G2A, PLA2G3, PLA2G4A, PLA2G4C, PLA2G4E, PLA2G4F, PLA2G5, PLAT, PLAU, PLCB1, PLCB4, PLCE1, PLCG2, PLD1, PML, POLB, POLD1, POLD4, POLE2, POLR2D, POLR2H, POLR2J, PPARG, PPARGC1A, PPP2CB, PPP2R1A, PPP2R2B, PPP2R2C, PPP3CA, PPP3CB, PPP3CC, PPP3R1, PPP3R2, PRDM1, PRKAA2, PRKACA, PRKACB, PRKACG, PRKAR1A, PRKAR1B, PRKAR2A, PRKAR2B, PRKCA, PRKCB, PRKCG, PRKDC, PRKX, PRL, PRLR, PRMT8, PROM1, PRPF38A, PTCH1, PTCRA, PTEN, PTPN11, PTPN5, PTPRR, PTTG2, RAC1, RAC2, RAC3, RAD21, RAD50, RAD51, RAD52, RAF1, RASA4, RASAL1, RASGRF1, RASGRF2, RASGRP1, RASGRP2, RB1, RBM45, RBX1, RELA, RELN, RET, RFC3, RFC4, RHOA, RIN1, RNF43, RPA3, RPS27A, RPS6KA5, RPS6KA6, RRAS2, RUNX1, RUNX1T1, RXRG, SAP130, SETBP1, SETD2, SF3A3, SF3B1, SFN, SFRP1, SFRP2, SFRP4, SGK2, SHC1, SHC2, SHC3, SHC4, SIN3A, SIRT4, SIX1, SKP1, SKP2, SLC4A1AP, SMAD2, SMAD3, SMAD4, SMAD9, SMARCA4, SMARCB1, SMC1A, SMC1B, SMC3, SMO, SOCS1, SOCS2, SOCS3, SOS1, SOS2, SOST, SOX17, SOX9, SP1, SPOP, SPP1, SPRY1, SPRY2, SPRY4, SRC, SRSF2, SSX1, STAG2, STAT1, STAT3, STAT4, STK11, STMN1, SUV39H2, SYK, TBL1XR1, TCF3, TCF7L1, TCL1B, TERT, TET2, TFDP1, TGFB1, TGFB2, TGFB3, TGFBR2, THBS1, THBS4, THEM4, TIAM1, TLK2, TLR2, TLR4, TLX1, TMPRSS2, TMUB2, TNC, TNF, TNFAIP3, TNFRSF10A, TNFRSF10B, TNFRSF10C, TNFRSF10D, TNFSF10, TNN, TNR, TP53, TPO, TRAF7, TRIM39, TSC1, TSHR, TSLP, TSPAN7, TTC31, TTK, U2AF1, UBB, UBE2T, USP39, UTY, VEGFA, VEGFC, VEGFD, VHL, VPS33B, WEE1, WIF1, WNT10A, WNT10B, WNT11, WNT16, WNT2, WNT2B, WNT3, WNT4, WNT5A, WNT5B, WNT6, WNT7A, WNT7B, WT1, XPA, XRCC4, YES1, ZBTB16, ZBTB32, ZC3H14, ZIC2, ZKSCAN5, ZNF143, ZNF346, ZNF384, ZNRF3

Column: oncotarget-08-21710-s004.xlsx-PROTEIN_KINASE_GENES-Gene_Symbol
Caption: per gene were OBSCN, TTN, CAMK2B, RPS6KA4, FES, PAK4, WNK1, STK25, CAMK2G and TNK2 (**Supplementary Table 3**)
Genes (314): AAK1, ABL1, ABL2, ACVR1C, ACVR2A, ACVRL1, ADCK5, AKT1, ALK, ALPK1, ALPK2, ALPK3, ANKK1, ATM, ATR, AURKA, AURKB, AXL, BLK, BMP2K, BMPR1A, BMPR2, BRAF, BRD2, BRD4, BRDT, BRSK1, BRSK2, BTK, BUB1B, CAMK1D, CAMK1G, CAMK2A, CAMK2B, CAMK2G, CAMKK1, CAMKK2, CASK, CDC42BPA, CDC42BPG, CDC7, CDKL1, CDKL2, CDKL3, CHEK1, CHUK, CILK1, CIT, CLK2, CLK3, COQ8B, CSF1R, CSNK1A1L, CSNK1G1, CSNK2A2, DAPK1, DCLK2, DCLK3, DDR2, DMPK, DSTYK, DYRK1B, DYRK4, EEF2K, EGFR, EIF2AK1, EIF2AK3, EIF2AK4, EPHA1, EPHA10, EPHA2, EPHA3, EPHA4, EPHA5, EPHA6, EPHA8, EPHB1, EPHB3, EPHB4, ERBB2, ERN2, FASTK, FER, FES, FGFR2, FGFR3, FGFR4, FLT3, FLT4, FRK, GAK, GRK1, GRK2, GRK4, GRK5, GRK6, GRK7, GSK3B, GUCY2C, GUCY2D, GUCY2F, HASPIN, HCK, HIPK3, HIPK4, HUNK, IGF1R, IKBKB, IKBKE, INSR, INSRR, IRAK1, IRAK2, IRAK3, IRAK4, JAK2, KALRN, KDR, KIT, KSR1, KSR2, LATS1, LATS2, LIMK2, LMTK1, LMTK2, LMTK3, LRRK1, LRRK2, LTK, MAK, MAP2K2, MAP2K3, MAP3K1, MAP3K10, MAP3K11, MAP3K12, MAP3K14, MAP3K15, MAP3K20, MAP3K4, MAP3K6, MAP3K9, MAP4K2, MAP4K5, MAPK12, MAPK15, MAPK4, MAPK6, MAPKAPK2, MARK3, MAST1, MAST2, MAST3, MAST4, MELK, MERTK, MET, MINK1, MKNK1, MKNK2, MLKL, MOS, MST1R, MTOR, MUSK, MYLK, MYLK2, MYLK3, MYLK4, MYO3A, MYO3B, NEK1, NEK10, NEK11, NEK2, NEK3, NEK4, NEK5, NEK9, NPR1, NRK, NTRK1, NUAK1, NUAK2, OBSCN, OXSR1, PAK2, PAK3, PAK4, PAK5, PAK6, PASK, PDGFRA, PDGFRB, PHKG1, PIM1, PIM3, PINK1, PKN1, PLK1, PLK3, PLK4, PRKAA2, PRKACG, PRKCA, PRKCG, PRKCQ, PRKCZ, PRKD2, PRKD3, PRKDC, PRKX, PRP4K, PSKH2, PTK2, PTK2B, PTK6, PTK7, PXK, RET, RIOK1, RIOK2, RIOK3, RIPK3, RIPK4, RNASEL, ROCK1, ROCK2, ROR1, ROR2, ROS1, RPS6KA1, RPS6KA2, RPS6KA4, RPS6KA5, RPS6KB2, RPS6KC1, RPS6KL1, RYK, SBK2, SCYL2, SCYL3, SGK2, SIK1, SIK2, SIK3, SLK, SMG1, SNRK, SPEG, SRMS, STK10, STK16, STK17A, STK25, STK3, STK31, STK32B, STK32C, STK33, STK35, STK36, STK4, STK40, STYK1, SYK, TAF1L, TAOK1, TAOK2, TAOK3, TBCK, TEK, TESK1, TESK2, TEX14, TIE1, TLK2, TNIK, TNK1, TNK2, TNNI3K, TP53RK, TRIB3, TRIM24, TRIM33, TRPM6, TRPM7, TRRAP, TSSK1B, TSSK2, TSSK3, TSSK4, TTBK1, TTBK2, TTK, TTN, TXK, TYK2, TYRO3, UHMK1, ULK1, ULK2, ULK3, ULK4, VRK2, VRK3, WEE1, WHR1, WNK1, WNK2, WNK3, WNK4, YES1

Column: oncotarget-08-21710-s002.xlsx-Sheet1-PROTEIN_KINASE_GENES
Caption: assess DNA, RNA and kinase activity. Next Generation Sequencing (NGS) for 517 kinase genes (**Supplementary Table 1**)
Genes (511): AAK1, ABL1, ABL2, ACTR2, ACVR1, ACVR1B, ACVR1C, ACVR2A, ACVR2B, ACVRL1, ADCK1, ADCK5, AKT1, AKT2, AKT3, ALK, ALPK1, ALPK2, ALPK3, AMHR2, ANKK1, ARAF, ATM, ATR, AURKA, AURKB, AURKC, AXL, BCKDK, BLK, BMP2K, BMPR1A, BMPR1B, BMPR2, BMX, BRAF, BRD2, BRD3, BRD4, BRDT, BRSK1, BRSK2, BTK, BUB1, BUB1B, CAMK1, CAMK1D, CAMK1G, CAMK2A, CAMK2B, CAMK2D, CAMK2G, CAMK4, CAMKK1, CAMKK2, CAMKV, CASK, CDC42BPA, CDC42BPB, CDC42BPG, CDC7, CDK10, CDK11A, CDK12, CDK13, CDK14, CDK15, CDK16, CDK17, CDK18, CDK19, CDK2, CDK20, CDK3, CDK4, CDK5, CDK6, CDK7, CDK8, CDK9, CDKL1, CDKL2, CDKL3, CDKL4, CDKL5, CHEK1, CHEK2, CHUK, CILK1, CIT, CLK1, CLK2, CLK3, CLK4, CNKSR2, COQ8A, COQ8B, CSF1R, CSK, CSNK1A1, CSNK1A1L, CSNK1D, CSNK1E, CSNK1G1, CSNK1G2, CSNK1G3, CSNK2A1, CSNK2A2, DAPK1, DAPK2, DAPK3, DCLK1, DCLK2, DCLK3, DDR1, DDR2, DMPK, DSTYK, DYRK1A, DYRK1B, DYRK2, DYRK3, DYRK4, EEF2K, EGFR, EIF2AK1, EIF2AK2, EIF2AK3, EIF2AK4, EPHA1, EPHA10, EPHA2, EPHA3, EPHA4, EPHA5, EPHA6, EPHA7, EPHA8, EPHB1, EPHB2, EPHB3, EPHB4, EPHB6, ERBB2, ERBB3, ERBB4, ERN1, ERN2, FASTK, FER, FES, FGFR1, FGFR2, FGFR3, FGFR4, FGR, FLT1, FLT3, FLT4, FRK, FYN, GAK, GCK, GRK1, GRK2, GRK3, GRK4, GRK5, GRK6, GRK7, GSK3A, GSK3B, GUCY2C, GUCY2D, GUCY2F, HASPIN, HCK, HIPK1, HIPK2, HIPK3, HIPK4, HSPB8, HUNK, IGF1R, IKBKB, IKBKE, ILK, INSR, INSRR, IRAK1, IRAK2, IRAK3, IRAK4, ITK, JAK1, JAK2, JAK3, KALRN, KDR, KIT, KSR1, KSR2, LATS1, LATS2, LCK, LIMK1, LIMK2, LMTK1, LMTK2, LMTK3, LRRK1, LRRK2, LTK, LYN, MAK, MAP2K1, MAP2K2, MAP2K3, MAP2K4, MAP2K5, MAP2K6, MAP2K7, MAP3K1, MAP3K10, MAP3K11, MAP3K12, MAP3K13, MAP3K14, MAP3K15, MAP3K19, MAP3K2, MAP3K20, MAP3K3, MAP3K4, MAP3K5, MAP3K6, MAP3K7, MAP3K8, MAP3K9, MAP4K1, MAP4K2, MAP4K3, MAP4K4, MAP4K5, MAPK1, MAPK10, MAPK11, MAPK12, MAPK13, MAPK14, MAPK15, MAPK3, MAPK4, MAPK6, MAPK7, MAPK8, MAPK9, MAPKAPK2, MAPKAPK3, MAPKAPK5, MARK1, MARK2, MARK3, MARK4, MAST1, MAST2, MAST3, MAST4, MASTL, MATK, MELK, MERTK, MET, MINK1, MKNK1, MKNK2, MLKL, MOS, MST1R, MTOR, MUSK, MYLK, MYLK2, MYLK3, MYLK4, MYO3A, MYO3B, NEK1, NEK10, NEK11, NEK2, NEK3, NEK4, NEK5, NEK6, NEK7, NEK8, NEK9, NLK, NPR1, NPR2, NRBP1, NRBP2, NRK, NTRK1, NTRK2, NTRK3, NUAK1, NUAK2, OBSCN, OXSR1, PAK1, PAK2, PAK3, PAK4, PAK5, PAK6, PASK, PBK, PDGFRA, PDGFRB, PDIK1L, PDK1, PDK2, PDK3, PDK4, PDPK1, PEAK1, PHKG1, PHKG2, PIM1, PIM2, PIM3, PINK1, PKDCC, PKLR, PKMYT1, PKN1, PKN2, PKN3, PLK1, PLK2, PLK3, PLK4, PNCK, POMK, PRAG1, PRKAA1, PRKAA2, PRKACA, PRKACB, PRKACG, PRKCA, PRKCB, PRKCD, PRKCE, PRKCG, PRKCH, PRKCI, PRKCQ, PRKCZ, PRKD1, PRKD2, PRKD3, PRKDC, PRKG1, PRKG2, PRKX, PRP4K, PSKH1, PSKH2, PTK2, PTK2B, PTK6, PTK7, PXK, RAC1, RAF1, RET, RIOK1, RIOK2, RIOK3, RIPK1, RIPK2, RIPK3, RIPK4, RNASEL, ROCK1, ROCK2, ROR1, ROR2, ROS1, RPS6KA1, RPS6KA2, RPS6KA3, RPS6KA4, RPS6KA5, RPS6KA6, RPS6KB1, RPS6KB2, RPS6KC1, RPS6KL1, RYK, SBK1, SBK2, SCYL1, SCYL2, SCYL3, SGK1, SGK2, SGK3, SIK1, SIK2, SIK3, SLK, SMG1, SNRK, SPEG, SRC, SRM, SRMS, SRPK1, SRPK2, SRPK3, STK10, STK11, STK16, STK17A, STK17B, STK24, STK25, STK26, STK3, STK31, STK32A, STK32B, STK32C, STK33, STK35, STK36, STK38, STK38L, STK39, STK4, STK40, STKLD1, STRADA, STRADB, STYK1, SYK, TAF1, TAF1L, TAOK1, TAOK2, TAOK3, TBCK, TBK1, TEC, TEK, TESK1, TESK2, TEX14, TGFBR1, TGFBR2, TIE1, TLK1, TLK2, TNIK, TNK1, TNK2, TNNI3K, TP53RK, TRIB1, TRIB2, TRIB3, TRIM24, TRIM28, TRIM33, TRIO, TRPM6, TRPM7, TRRAP, TSSK1B, TSSK2, TSSK3, TSSK4, TSSK6, TTBK1, TTBK2, TTK, TTN, TXK, TYK2, TYRO3, UHMK1, ULK1, ULK2, ULK3, ULK4, VRK1, VRK2, VRK3, WEE1, WEE2, WHR1, WNK1, WNK2, WNK3, WNK4, YES1, ZAP70
